Source: Rummagene, which extracts columns of genes from supplementary tables. Genes are given as human symbols even where the study used another organism, and not in the table's order.

Genes (8): CDC45, CDC6, CDC7, CHEK2, DBF4, ORC2, ORC4, ORC5
Column: cancers-13-05786.nxml--Targeted_Molecules
Caption: control of chromosomal replication pathway revealed the relationships between miRNAs and the targeted molecules (**Table 2**)  Direct relationships of miRNAs and targeted molecules in cell cycle control of chromosomal replicationCDC7origin recognition complex subunit 6ORC4DBF4ORC5CHK2CDC6ORC2origin recognition complex subunit 5cell division cycle 7CDC45chromatin licensing and DNA replication factor 1origin recognition complex subunit 4

Paper: PMC8616335
